Paper: PMC12528022
Gene lists read by software from the paper's tables and supplementary files (Rummagene). Names were converted to human gene symbols, whatever the organism studied; row order is not kept.

Column: Table1.xlsx-ST4-Unnamed_2
Genes (34): ADAMTS5, AMY1A, ART4, C1QTNF3, CAMP, CAT, CCL16, CD68, CFD, CLIC5, CNTNAP2, CRELD1, DLL1, ENPEP, FAM151A, FBLN5, FLRT2, GCA, GRAMD1C, GRN, ICAM1, IL1RAP, IL6R, LGMN, LILRB3, NPTX1, NT5C2, PSMB1, PTPRU, SERPINA5, SH3BGRL3, ST3GAL6, STARD5, UGDH

Column: Table1.xlsx-ST6-Unnamed_2
Genes (45): ADAM9, ANGPTL3, AOC1, BCAM, CCL3, CD109, CD300LF, CD7, CEACAM16, CELA3A, CLEC3B, CLEC4G, CNTNAP2, COL6A3, CPVL, CXCL5, DDT, DLL1, DNMBP, DRAXIN, FOLR2, GPA33, GUCA2A, IFI30, IL6R, KAZALD1, LCN15, LRG1, NPTX1, PCSK7, PIGR, REG4, SAA4, SAMD9L, SNX15, SWAP70, TMEM25, TMPRSS5, TNF, TNFRSF11A, UBE2L6, VCAM1, VSIG2, VSIR, VSNL1

Column: Table1.xlsx-ST7-Supplementary_Table_S7_DEGs_in_mid-secretory_endometria_derived_from_RSA_cases_compared_to_controls
Genes (317): ABCA2, ACBD7, ACTA2, ACTR2, ADAMTS9, ADIPOR1, AEBP1, AIF1L, ALDH1A2, ANKRA2, ANKRD35, ANTXR1, AP2A1, ARHGEF25, ARRDC1, ASPN, ATG16L1, ATP5MGL, ATP6V1G2, ATP7B, AVP, AZI2, B3GNT7, BAG4, BCL2, BLOC1S1, BMPER, BNC2, BRSK2, C18orf32, C2orf69, CABYR, CALHM6, CAPN6, CARD16, CCND2, CCNYL1, CD109, CD2AP, CD300A, CENPK, CFB, CFHR3, CFL1, CHKA, CHMP7, CHN2, CIMAP1D, CIMIP2A, CIMIP2B, CISD2, CITED4, CKMT2, CLIC4, CLPTM1, CMIP, CMPK2, CNOT6L, COX20, CPNE2, CPNE8, CPSF3, CPZ, CRISP3, CSDE1, CTAGE15, CTF1, CTSZ, CWH43, CYBB, CYP17A1, DCXR, DDR2, DEK, DEMA1, DENND2C, DGKD, DHX33, DKK2, DNAAF8, DNAH17, DNAJC7, DOCK11, DUSP4, EDARADD, EDEM2, EDIL3, EFEMP1, EHBP1, EHHADH, ELMO2, ELN, EMD, EMSY, ENTPD2, ETV2, F2R, FAM107A, FBN1, FBRSL1, FGF2, FGFR1, FGL2, FHAD1, FKBP8, FNDC4, FXYD1, GABPA, GHR, GIPR, GJA1, GLIS2, GNG2, GPR34, GREB1, GSN, HAPLN1, HOXB3, HOXB4, HRC, ICA1, ICMT, IDH3A, IFI27, IFI44, IGSF9, IL1R2, IL6R, INHBA, INSYN1, IPO8, IRAK1BP1, IRF2, IRF6, IRGQ, IRS1, ITGBL1, JCHAIN, JMJD7-PLA2G4B, JOSD2, KCNAB3, KCND2, KDM1A, KDM1B, KMT5C, KRAS, KRTAP10-12, KRTAP4-11, LAPTM5, LIPA, LMNTD2, LMTK3, LPAR1, LPAR3, LPCAT3, LRRC2, LY6G6D, LYAR, LYN, MAGIX, MAGT1, MAMLD1, MAN2A1, MCOLN2, MDH1B, MED18, MED29, MICA, MNMIP1, MOCS3, MPZL2, MRPL35, MSRB3, MT-CO2, MT-ND4, MTURN, MX1, NAA11, NALF2, NAV2, NAXD, NCSTN, NDP, NID2, NIPAL1, NLGN4Y, NPIPB15, OAS1, OR51E1, OTUB2, PAPSS1, PAX2, PCDH17, PCGF1, PDZK1, PFN1, PGAM4, PGAP2, PIK3C2G, PIK3CD, PIN4, PLAAT5, PLD1, PLEKHA8, PNMT, POPDC1, PPIAL4A, PPP1R1B, PPP6R1, PRDM1, PRKAG2, PRSS36, PSD3, PYM1, PYY, R3HDM2, RAB11B, RAC3, RAMP2, RAPGEF5, RAPGEF6, RASSF10, RBBP8, RBFOX3, RDH10, RELL1, RGS11, RHOB, RINL, RINT1, RIT1, RNASE2, RNF32, RPS12, SAMD10, SAMTOR, SCAF1, SEH1L, SERTAD3, SF3B4, SFTPA2, SH2D5, SIDT1, SLC25A29, SLC43A3, SLC6A17, SLC7A4, SLC8A1, SMC1A, SMURF1, SOAT1, SOX4, SPATA20, SPINDOC, SREBF2, SRGN, SRP19, ST6GAL2, STS, SUGT1, SURF4, SYNJ2BP, TAAR2, TAF15, TAF5L, TAS1R3, TBC1D12, TCAF1, TESC, TFPI, TINAGL1, TLR7, TMCC3, TMEM132C, TMEM141, TMEM80, TNFAIP6, TNFRSF13C, TNFSF11, TRAF3, TRAF7, TRAK1, TRAM2, TRMT2B, TRPM5, TRUB1, TSHZ3, TWSG1, TXNDC16, UBE2B, UCP2, UCP3, USP21, USP47, VGLL3, VLDLR, VPS37B, WFDC2, WNK4, WNT10B, WNT2, ZBTB7A, ZC3H7B, ZCCHC2, ZDBF2, ZDHHC9, ZNF222, ZNF277, ZNF319, ZNF729, ZNF732, ZNF736, ZNF738, ZNF740, ZNF90, ZNF99, ZSWIM4
